Gene lists read by software from the paper's tables and supplementary files (Rummagene). Names were converted to human gene symbols, whatever the organism studied; row order is not kept.

Genes (2378): SYNPO, SETMAR, COL3A1, PRRC2B, MAGIX, MAPK1, NSUN5, KIAA1217, CDC42EP1, EPS8L1, VAPA, SOWAHB, NFATC3, PBXIP1, CC2D1A, MAPRE1, HNRNPU, THOC2, TMEM163, ARHGAP31, PPP1CB, DNPEP, PNISR, TYROBP, USP5, ENGASE, SRSF5, TLN2, NOB1, BORCS6, UBE2E3, CHMP7, PPA2, HMGN3, PPP2R5A, SLC12A4, SLC41A3, WIPF2, RPRD2, CCDC6, MIB2, POLDIP3, SMG1, HABP4, CDC42BPA, PPP1R7, RASIP1, CAVIN1, WIPI2, RALGAPA2, SLC25A6, ZFP36L1, FAM117A, CLCN2, MEX3C, ITPR3, GPRIN3, CHCHD6, RRM2, ETV6, SMARCA2, ARL6IP4, INTS5, IQSEC2, HNRNPUL2, HNRNPM, WAPL, AKAP11, STMN2, YWHAE, DUT, UBE2J1, AKAP12, PATL1, CHCHD3, YWHAG, DNM2, FYTTD1, MAP1B, NCOA2, YTHDC1, CCNYL1, MAP3K5, RBM5, UBXN7, CPD, MAPK14, MAPK1IP1L, GNG12, CDK11B, MCRIP1, IQGAP1, RBBP8, LUZP1, NUCKS1, GMIP, PRKCA, CEP68, HPS4, WBP1L, PEA15, CRB3, MYRF, ATP13A3, TLN1, YAP1, FLII, PARVA, NCF2, HTT, SF3A1, FUBP1, NFIX, ATXN1L, BASP1, MYH14, PGM2L1, GDI2, CDC42EP4, ORAI1, STK38L, LRRC47, TEX2, TFPT, MED14, NHERF1, EEF1B2, MIER1, EML3, SNW1, NRDC, FNDC3A, PAK4, SF1, ZFR, TFAP4, TMEM230, SYNC, PRR14, CEP250, ANXA2, EMILIN1, SH2D3A, RBM25, EPPK1, RPL18A, BNIP2, MUC1, RB1, TP53RK, TAF12, MFAP1, PSD4, RTN4, ZYX, RAB2B, CORO7-PAM16, SPAST, NCOA5, SLC35B2, RMDN3, DHX9, PIK3R5, YIPF2, BCLAF3, UBE4B, PALM3, TCEA1, LRCH4, NCOA7, SIRT1, BTBD1, DOCK11, NCCRP1, YLPM1, ZC3H18, AQP8, PLEC, ZDHHC5, USP39, IGFBP5, ZKSCAN1, RRBP1, NRBP1, NAA30, SLCO2B1, PRKACB, CPSF4, ARHGAP27, SRSF11, RANBP10, AKAP1, SH3PXD2A, MEX3D, DUOXA2, CEP170, ISCU, SCRIB, ZNF397, BCKDHA, LBR, EPB41L1, AMFR, GLYR1, HDLBP, CSTF2, PRR5L, CRTC3, TPD52L1, CAST, NDRG3, VAMP4, MAPK3, RASAL3, CCDC61, TFEB, PTK2B, MTA2, DGAT1, MTOR, THRAP3, LAT2, TCEAL5, FKBP15, SPTAN1, AP1M2, CCDC86, HCLS1, NUP107, ELF4, TAGLN, KMT2A, SLC4A1AP, HACD3, CAAP1, DDI2, MPLKIP, PJA1, PDLIM3, PAGE4, RAB44, KANK1, ZNF318, TBC1D5, POSTN, NES, RAPGEF1, PUM1, SLC66A2, SHROOM2, PRICKLE2, LIG1, STXBP1, FOSL2, NIPBL, HNRNPC, ULK1, TRAF7, FLNA, SPHK2, STAT5A, MTFR1L, PPP1R3D, HNRNPH2, VAMP8, EPB41L3, PPHLN1, CPB1, GAB2, KRT17, PHRF1, SSBP3, CADPS, YWHAH, AGPS, CPPED1, MAP4K2, ARF3, IGFBP3, G3BP1, EHD2, MYH9, FBL, DSP, KLC1, ZBTB3, SMAD2, ACAP2, PDLIM1, PLPBP, SUN2, STIM2, SUPT5H, RBM23, WDR77, SCAP, ZNF592, H1-5, NHSL2, THOC5, KAT7, TRAPPC12, VCF1, TCOF1, HELZ2, CLK3, RPSA, SZRD1, HNRNPK, IMPDH2, PPP1R3G, SLC9A1, ACTG1, PPP1R37, PKM, PGM1, HDAC4, NDRG2, VAMP2, AMY2A, XPC, FNDC3B, TNS1, TRA2B, APBB1IP, RPS6KA1, NME3, CRYAB, DNMT1, RIPK3, EIF3B, ASPSCR1, TBC1D1, PFKFB3, CST3, RPUSD2, CRTC2, PTPRN2, ARHGAP9, ARHGEF10, TRIM2, ANKIB1, BICDL2, GATAD2B, ARHGEF40, MEN1, SEC61A1, DPM1, KMT2B, ABHD16A, LARP1B, VWA5B2, TEX264, CIC, NELFE, UBA1, IBTK, ZBTB20, CRACDL, SLC23A2, PKP3, LAMB1, CDK13, SCEL, CDK18, CALD1, ATF2, PAXX, MINDY2, LYST, BICC1, RAB3IL1, CCDC9, RPL8, PIK3C2A, RAB3GAP1, DBN1, DTX3L, PHLDB2, SHROOM1, FARP1, KIAA1191, MAP3K8, SP110, RBM6, BRD4, PAK1, ZC3H4, FILIP1L, PLEKHA4, IFT43, BLOC1S4, SERPINI2, PPP1R13L, PEX1, ABL2, JUN, NONO, LILRB3, MAST4, MFSD6, CPA2, CHGB, KLC4, HIRIP3, VPS50, C1orf226, C11orf96, TANK, FAM53C, AHCYL1, REPS1, NUP133, SEC24B, SETD1A, MINK1, GSK3A, ZHX3, HNRNPDL, EMSY, CCNY, WNK1, HNRNPA3, LRRFIP1, ATM, PLA2G4A, MRTFA, FARP2, CXADR, ZFYVE16, EML4, TSLIG2, APOB, POF1B, NFIC, LUC7L, DIP2B, PRPF31, XIRP1, TMEM245, SLC27A2, RPS6KB2, STARD13, SCARF1, PLEKHO2, MAN1C1, PCYT2, APOE, GTF3C2, FLNB, GRK5, RPL26, PGRMC2, KIF1B, GRAMD1A, PAFAH1B2, IRF2BP2, VASP, PWWP2A, FXR2, ARAF, RGS14, SEC16A, CDK14, SRRM1, TRIM47, NUCB1, STK11, HSPA12B, RPS8, ZNF609, RFX1, SNTA1, SH3KBP1, RPS23, SYAP1, HS1BP3, MTUS2, ITGA4, PARD3, BCL2L2-PABPN1, PAN3, DMTN, ZNF618, CNNM4, PER1, STK39, RIC1, DPYSL3, SRSF7, FOXP4, RAI1, SMTN, PEPD, CTNNA1, MAP1A, FNBP1L, NIBAN2, SNU13, SPARCL1, TAMALIN, INTS1, VIPAS39, NUFIP2, TAF3, LSP1, BCL7C, TFG, ZFC3H1, TGFB1I1, DHX16, NELFA, CGNL1, MICAL3, TBC1D14, SPN, HIVEP2, ANAPC1, SCRN2, BCL2L12, AKAP17A, RBM10, ARID1A, RBP1, MOCS3, ZNF316, RPL31, ABLIM3, NBEAL2, H2AC19, SRSF1, ARFGAP1, CAMKK2, DSG2, P2RY8, PYGO2, VPS13D, ERC1, RBMX2, AJUBA, PABIR2, SRGAP1, RGS3, TMPO, UBN1, GARRE1, FOXK1, MYL9, NMT1, TUBB, TCF25, PPP1R35, GBF1, WDTC1, TSC22D4, GGT7, ARHGAP4, AMOTL1, NFKB1, PALD1, CHMP2B, TOM1L1, AGFG1, PSMA5, PHACTR2, ALDH18A1, PDLIM5, BCAM, NUP160, PPIP5K1, RACK1, C1orf35, SMARCD2, TMCC2, SCAMP2, CTNNBL1, MAP3K7, HDAC5, VCL, BAIAP2L2, SMIM19, IKBKE, PHLDB1, LXN, CARHSP1, NDRG1, HEXIM2, RPL23A, TRAF4, MTA1, SGPP1, KRT7, OSBPL3, ARHGAP25, HDGF, NMD3, ARMC10, DMAP1, EPB41L2, KRT5, ANKLE2, PTPRCAP, APOBR, EZR, CAMSAP1, PFKFB2, DDRGK1, TLK2, UCHL3, PDLIM4, ATF7IP, SRSF6, QTRT1, AUP1, VDAC1, RAPH1, SHC1, SCFD1, AIDA, RAPGEF6, ARHGAP5, ASMTL, USP24, HMG20A, SST, LPCAT2, EML1, HSPA5, FAM120A, CADPS2, TANC2, ZNF740, ADAM10, CDC42BPB, SKP1, BAHD1, MCM2, NAGK, PBDC1, SLC16A2, MYO5A, ERICH5, ZNF185, MACROH2A1, CCNK, PHKA2, MTA3, RAP1GAP, ZZEF1, HNRNPD, PUM2, ZFPM1, GIMAP1-GIMAP5, CHD8, CUL9, WWC3, MINDY1, EBAG9, FNIP1, CYTIP, PSEN2, PIK3R1, TRIM56, SPINDOC, UGP2, STARD10, MIGA2, C1orf116, HSPH1, ZMYND8, ADPRS, CAMKK1, RPTOR, SH3BP2, KRT14, HYOU1, BRAF, SLC12A7, RHBDF1, RSF1, NUP153, CXorf38, PHKB, MAP7D1, CASZ1, FGD1, SRC, PIKFYVE, CLN6, YRDC, NME1-NME2, DNAJC1, HSPA8, NUP50, TMSB4X, MAGED2, UCKL1, CAPG, TOX4, KLHL22, AGAP1, ILKAP, MIEF1, ATL3, WRAP53, SHANK2, PDS5B, RHPN2, ZNRF2, SH3BP5L, EIF4A3, STK26, TBXA2R, RSRC2, STRIP1, GRK2, RPRD1B, VPS54, SEMA4B, AFAP1, GPI, XRCC1, OSTF1, SLAIN2, NR2C2, ZC3H14, DENND4A, YTHDF2, WDR44, TAF6L, ANKS1A, OCIAD1, JPT1, ITIH2, PPP6R3, TBC1D4, EMD, PSMA3, AAAS, ZNF326, STT3B, GIGYF2, ARRB1, APEH, EIF2S2, ITSN2, DHX30, RAB12, BET1L, PIGK, LRPAP1, EGFR, PSEN1, ADAR, UBAC1, MAP4, MYL12B, SLC16A10, SHTN1, EIF2S3, TFE3, EIF3CL, LST1, SIK2, PGRMC1, RPS3, PTPN12, USP14, SIN3A, MTMR6, STAT1, BORCS5, ASXL2, NGFR, EIF2A, DENND4C, PTMA, RGCC, HSP90AA1, TYMP, NF1, TALDO1, CCDC9B, NKAP, NBN, CLASRP, NUP35, C2CD2L, SELENOP, RHBDF2, UTRN, STON2, F11R, SND1, RPS28, PBRM1, TERF2, GGA3, INTS12, LILRB1, TSC2, BOD1L1, FGD4, MICALL2, AKAP9, FCHO2, SAMSN1, TRIP12, NUP98, GEMIN4, DNMT3A, PARP4, TNRC6B, GTF2I, ZNF638, WNK2, CLNS1A, IRS1, NSFL1C, MAP3K1, KIAA1671, DOK7, SET, BAIAP2, TCF12, GRB10, GIGYF1, NCKIPSD, CDAN1, ZSWIM8, HNF4A, LARP1, CNOT2, NUP155, DNM1, TNS3, PDIA2, SLC4A1, PLLP, DLG2, PRKAA2, SSR3, LRP1, DCAF5, TAOK1, SRCIN1, GPS1, PITPNM3, MFF, LBH, RPL11, NIBAN1, HRNR, EMC4, SETD2, ENO1, CLTA, LIMCH1, ANKS6, EPHA2, FGA, EPRS1, TMEM179B, NRBP2, BDKRB2, ZFYVE26, PIP4P1, FAM171A1, TAB1, CLN3, RNPEP, BCL9L, RCSD1, RB1CC1, ZNF777, VGLL4, LMO7, BRSK1, CHLSN, SNAPIN, OSBPL7, MED30, IGF2R, SLC14A1, RBM26, IRS2, MARCKSL1, TBC1D2B, RPS20, ATXN2, EPB41, TAF6, DMXL1, PSMD11, DAB2, SAMD1, MED26, PGK1, PYM1, TEP1, LCP1, L3MBTL2, MAP7, NCBP2, MYO1C, MYL6, HOMER3, MCMBP, TMC5, CLMN, STX16, RPL4, EVL, CREB1, JPH2, PLIN5, GIT1, PPP1R9A, LMNA, MDH2, FLCN, PDS5A, HNRNPUL1, CHD3, CDK17, ITGB4, SHROOM3, MDC1, CACNA2D3, MYCBP2, CCR1, URGCP, ZNF608, UBA5, KIF13B, RPS14, FHOD1, LSM12, ABLIM2, IL1RAP, ERBB3, TPD52, PALM2AKAP2, UCK1, SNRNP70, MYCT1, PRPSAP2, CARS1, ATXN2L, SCAF11, RPS21, LIMA1, GHDC, KIAA0930, CASKIN2, TCEAL1, RPL7A, MYOF, CPE, WDR20, RAD9A, TMEM87A, RFX5, MAP3K3, EPS8, NEDD4, LILRB4, ATP2A3, OSBPL11, INPPL1, PRKAR2A, IL6ST, NEURL4, LRRFIP2, MIOS, GPATCH8, TLE1, OTUD7B, NAP1L4, OSBP, RANBP3, SCARF2, PPP1R13B, PDE4A, IRAG2, RAB11FIP3, CD44, RALGAPA1, PCM1, CYB5R3, MISP, GP1BB, SNTB1, SRRT, DAB2IP, RAMAC, ATP2B1, TAB3, EEF1A1, LARP4B, CYBA, KSR1, SEC61B, RPL3, SEC16B, TRAF2, SLC25A5, RAB11B, SMAP2, RBM39, STMN1, ARHGAP12, ALDOA, GAPDH, EXOC4, EFS, OPTN, TJP1, TBC1D22B, TBC1D10B, SMC5, SQSTM1, PAN2, UFD1, MTSS2, LIME1, CRK, PPIG, NCK1, SEC22B, NUCLEOLIN, PML, TMEM40, TPI1, PPP1R1B, PRPF38A, ETV3, VPS26B, CTPS2, ATP11B, CPSF7, SPAG9, JCAD, KRT18, SSRP1, CYBRD1, SLC4A4, ST13, PRRC2C, ATP5F1A, CAV1, C6orf132, APOL1, MAPT, WDR13, IFI16, ZNF407, TP53INP1, PITPNM2, ZNF579, SYNPO2, MIA2, DCLK1, DOCK9, PATJ, EPN1, SSR1, BLOC1S3, PDHA1, PI4K2B, MSL3, TMEM134, RPL21, GASK1B, FCER1G, SUMO1, ADD3, PRPH, RAVER1, URI1, HSPD1, MKNK1, ANKRD17, AGAP3, FAM174C, ZFYVE19, NAP1L1, ARHGEF12, SKIC2, SYTL3, BRAT1, CPSF6, BHLHA15, MAP3K11, RASSF6, ATP2B4, KRT8, OSBPL8, PTPN23, IRF2BPL, RIPOR2, CAVIN3, TC2N, EIF3G, CLIP1, SYMPK, ANK3, KRT1, ATG4B, TAGLN2, RBM17, MARK2, SSH3, RANGAP1, RBM27, PXN, SUPV3L1, LSR, VAMP3, DNPH1, TPR, DOCK2, H3C14, NOP2, RAB11FIP1, PPFIBP2, MAPK13, UBR5, MAX, RSL1D1, DENND2B, PTPN3, RBM15, CBL, DNAJC5, EIF2B4, TMT1A, CSTF2T, TOR1AIP1, PCDH18, PPP6R1, EVI2B, TSC22D3, BAZ2A, CCDC92, ZFP36, MEF2A, TPMT, KRT6B, CLIP2, INPP5D, MDH1, CELA2A, STK24, BNIP3L, EIF3J, RAF1, TSG101, H4C1, PRKAR1A, CAMSAP2, GAPVD1, KRT6A, THUMPD1, CANX, OTUD4, PRSS3, MAP2K7, SPICE1, R3HDM1, RILPL2, TMC8, GSTA2, PDLIM7, ZNF639, DDX1, NOAZFP, SEL1L, PGM5, ENTREP1, CPA1, CEBPB, APPL1, EML2, RPL28, CDC42EP2, BCAS3, ZBTB7A, ARPP19, AP3D1, CDK9, OXR1, LDHA, NPDC1, GPSM3, RALGAPB, MEF2D, SF3B2, FERMT3, YBX3, RICTOR, SENP2, LZTS2, PELP1, HCFC1, SACK1G, PKP2, GRAP2, PLCB2, SYBU, KAT8, JAZF1, RPL27, TMEM154, BRSK2, EPS15, RPS6, SP100, EIF4EBP1, TPD52L2, MYO18A, TRRAP, RALGPS2, AHCYL2, PRCC, PRKAA1, ZNF768, AAK1, FOXO1, TOM1L2, SASH3, KIDINS220, ZC3H11A, PNPLA2, S100A11, TNS2, RRP8, BICRA, FBXL20, DLG1, MLF2, CCDC102A, PSMF1, PHC3, RNF25, REEP4, POLR2A, COG8, SPEN, FAM53B, PRKD2, PJA2, SYNRG, ARHGAP29, GRB14, SENP7, FOXJ3, ERH, NOP56, FRMD4A, CCDC50, HIC1, BAZ1B, NELFB, UBE2O, SCAMP3, WRNIP1, NUP188, TUBA1A, KCMF1, SLC4A2, HGSNAT, ADRM1, LEMD2, INF2, AHNAK2, EVA1B, POLM, ILF3, CLDN3, PTPN14, FAM114A1, DPYSL2, TCEAL3, TRIP10, SORBS2, LMCD1, RIPK2, ADAM17, BCL3, EIF4G1, IGF2BP2, CDK10, MICAL1, TACC1, CADM4, MARCKS, LGALS1, STK11IP, SPP1, CGN, EPN2, HID1, EPS15L1, FAF1, ASCC3, TWF1, CDK3, ARAP1, VDAC2, LRRC41, YWHAZ, HMGN1, JMY, TNRC6C, NFRKB, MCC, AHCTF1, S100A6, SLTM, SCYL2, PI4KA, HERC1, ARHGEF11, KIF1A, C2CD5, SETX, ILDR1, SRPK2, TG, NHSL3, TP53BP2, POLDIP2, SCAF1, SIT1, SERPINB6, SYNM, NUP210, RCAN1, SORBS3, PHF12, PRKRA, SLC25A46, VAV2, RBM12B, RABEP2, RPL15, RPLP1, TP53I11, ZNF362, CDC42BPG, AAMDC, GNG10, RBFOX2, SOS1, OTUD7A, PDPK1, MTMR3, SNX17, KIFAP3, NUP214, OCLN, SSH2, AP1S1, RASA3, RALBP1, RTN1, SNX1, PLEKHA7, GNL1, CLASP2, IL16, SAMD4B, RANBP1, TOM1, MAP2, SAMHD1, SRSF2, TRAFD1, U2AF2, RAB7A, ACD, RPL12, PCNP, AMBRA1, SNRK, ZNF358, TPM2, VSIR, ACKR3, USP10, SPINK1, GEMIN7, SLC4A7, ANXA13, HBD, CCM2, NOS3, WDR7, PPP1R2, DBNL, CTIF, C16orf54, NCOA3, FRMD8, MAST3, BBX, RBM7, ITPRID2, SNAP23, ACBD4, IRF2BP1, AFTPH, SRPK1, SGIP1, IRAG1, RPS6KA4, UBR4, PARD3B, PRR12, RBL2, LNPK, EEIG1, PRR5, RIC8A, CYLD, PHACTR4, WASHC1, KRT2, RIN2, GORASP1, BCLAF1, TMCC1, ERBB2, USP15, DIDO1, TTC33, ZNF652, LRATD2, FOXK2, PTPRC, PDE4D, MTUS1, EIF5, CLINT1, TLE4, BSDC1, DNAJC11, PLIN1, DLC1, CAMSAP3, GSTP1, LEO1, VIRMA, MSANTD2, HP1BP3, POM121C, TXLNA, MATR3, RAB11FIP5, SUGP1, GPRC5C, AP1M1, ZC3H13, AIF1, KRR1, HSPG2, SNX18, COASY, NEXN, ANKRD13D, LIN52, TRIM33, GAP43, SLC38A10, ANXA4, UBXN1, CD2BP2, CAVIN2, ARID1B, ARFIP2, TBC1D15, PDXDC1, TBC1D9B, LAT, DAAM2, TRNP1, ITPKB, S100A13, BAZ1A, AMY2B, SNIP1, PHF2, CLCC1, GAL, CCNL1, RBM33, ZNF446, EP400, ERMP1, AKT1, HSPB6, IQSEC1, CNKSR1, CRYBG2, GNG5, SGTA, BAIAP2L1, EPS8L3, PI4KB, GJB1, TTC7B, KIF1C, PTS, RBMX, C1orf21, SNRPD2, COL1A2, UBAP2L, GMPR2, RPS27A, CYS1, KRT13, TMX1, DOCK6, RNF34, PALLD, RPS2, RPL24, NGEF, BOK, RRAGD, ACBD3, SCAF8, HSP90AB1, RPL29, SLA, CAD, DMD, ABCF1, PAM, ZC3HC1, SAR1A, HMGA2, L3MBTL3, H1-4, RAB34, PIGR, SIGLEC7, TRAPPC9, GCG, CANT1, STOML2, PHGDH, ITPR1, VPS51, TLE3, KLC3, ARVCF, BAD, GYS1, NOL4L, PRR15, RABL6, SNX2, LYN, HMGA1, CRMP1, RPS4X, RPS26, RPS13, BIN2, SEC63, SMTNL2, MAVS, SYTL4, POU2F1, NUAK1, GPR34, MAL2, RETREG3, DENND5A, MICALL1, IARS1, MAP1S, FIP1L1, CTNND2, LMF2, RAB6A, CPEB3, ALDH1A1, BIVM-ERCC5, H1-2, TJP2, RPL13, OTUD5, GPHN, KANK3, GOLM1, ATP2A2, MAP2K2, STX10, SIGIRR, DES, S100A8, MAP4K5, SSB, STAU2, KBTBD11, TCF3, PACS1, DDA1, ATF7, CCAR1, EPS8L2, SYTL1, STAT2, ATG2B, PHF3, NCOR1, RUNX1T1, HECTD4, RABEP1, NDE1, PROSER1, SAAL1, ARFGEF2, ANKZF1, EOMES, SPR, RPS27, SLC8A2, NME1, DCP1B, PTGES3, EIF4ENIF1, SORBS1, APBA3, PCF11, CDKN2AIP, PDCD4, CARMIL1, ACIN1, SMC4, IQGAP2, HNRNPH1, DYRK2, CAMK2D, PGM2, RNF213, SLC43A2, BICD2, GORASP2, SYNJ1, KDM2A, N4BP1, MON1B, ABI3, PRKD1, VCPIP1, PTDSS2, H1-3, ANKS3, LGALS4, KANK4, TMEM87B, TKT, CDK11A, NUP205, MCF2L, CCT2, SLC35E1, RPLP2, AFDN, SYNGR2, RPS3A, BCL11B, PDCD5, SYNJ2, GNG2, TXNRD3, SH3BP4, FLNC, CDK7, VCAN, CDK12, PSMD1, NEDD4L, PROSER2, RER1, TPM1, SACK1E, CETN2, TMF1, NCOA1, SPTBN2, KIF21A, ZRANB2, COPE, TESK2, TRA2A, STIM1, STBD1, INPP5E, EIF2AK4, PACS2, SIRT6, PLIN3, FMNL1, OGFR, GTF3C1, MTMR1, SRRM2, HYCC2, TMEM41B, DTD1, METTL3, SNRNP200, PLXDC2, EEPD1, SURF6, HDAC7, DBT, SIK3, FAM117B, RBPJL, PHIP, DTNA, LMNB2, RPP25, CBLB, USP7, CUL4A, CARMIL2, KMT2D, FBXO4, PDIA6, SLIRP, ARF4, CTTN, TMEM176B, REPS2, COL1A1, NEBL, CLEC16A, PSPC1, SCG5, LSM14A, HSPB1, UBL7, DBP, PLEKHG3, GRB7, C12orf75, EXOC8, FLVCR1, ICE1, JUP, TBC1D22A, SYNE1, RUNX1, WASHC2C, AMPD2, TERF1, COL17A1, SVIL, PWP1, UTP18, HSF1, SACK1B, TMC4, ARHGAP15, YY1, RING1, SELENON, GTF2F1, TNIK, ZFP91, LAMTOR1, TMEM115, STXBP5, ENTR1, PPP1R12A, AHNAK, ARHGEF18, WDR26, USP47, SRP72, AIFM1, REEP1, H2BC3, DDX51, PNKP, CHMP2A, TMEM51, PPP1R14A, R3HDM2, PHF8, RPS10, HBA2, RPS6KA3, GATM, PHKA1, ADAMTSL1, PDX1, PPFIBP1, SUGT1, ACTN4, GATAD2A, TGFBI, CNOT12, TERF2IP, SBF1, MORC2, SPTBN1, RPL30, DYNC1I2, RALY, ITGA6, SPTY2D1, SIPA1L1, PPL, DACT3, NDUFV3, NFIB, SCG3, DCDC2, PIAS1, CMKLR1, ARHGEF1, MACF1, COPA, GREM1, DOK1, RCC1, RREB1, EEF1D, HOMEZ, PLPP7, PSMB10, ZFP36L2, RPLP0, TTLL12, SDE2, PRPF40B, ECM2, SASH1, DOK3, HNF4G, BUD13, CFTR, ARHGAP45, SACK1H, PSMA2, BRD3, VPS11, ESYT1, CBX6, PRPF38B, ABLIM1, AKT1S1, STX12, GPSM1, NCOR2, MTMR12, ADD1, ATG13, FAM76B, RBPMS, PANK2, STK38, COBLL1, PPP1R12C, NCKAP5L, ACLY, CHD7, LIPE, CNN1, DOCK1, TNRC6A, AKAP8, HBB, PPP1R9B, SRSF9, HNF1A, ERRFI1, ARHGAP23, KRT19, LYSMD2, CDS2, TGOLN2, CCDC88B, RAD23A, DVL1, PGM3, PRSS1, MACROH2A2, BAG6, PNPLA7, LRCH1, CDK16, FUBP3, HNRNPA1, MAP3K2, HNRNPL, WAC, CBFB, SMG9, TOMM20, SMARCC1, PROX1, RNF31, EFHD2, EIF4G2, HSD17B4, BIN1, KANK2, MAST2, STK10, ARHGAP1, APRT, ANXA5, FRYL, CNKSR2, PRKAB1, DFFA, THBS2, CLOCK, ANK1, YBX1, PUS1, PRRC2A, CMTM8, POLE4, CNTROB, H2BC18, PLCB3, LARP7, TMEM201, RBMXL1, SEC31A, MRGBP, ARHGEF7, PGAM1, SLC35H1, G3BP2, RBBP8NL, ABI1, SRPRB, DHX8, RNF169, NPM1, PCIF1, TNIP1, DDB2, RPS16, EDC4, WDR59, GTPBP1, ARHGEF6, SUCO, FBXL2, TBX2, CHERP, MBD1, CTTNBP2NL, KLF3, DEAF1, AP2M1, CTNND1, ACSL5, WDR81, PIK3AP1, DNM1L, PRKCB, LATS1, HEATR5B, FAM8A1, ESYT2, MAP3K20, FRMD6, PKP4, BIRC6, PNN, WTIP, EI24, MED1, CLIC6, LARP4, CFL1, ELK3, ZNF764, PRPF40A, TRIP11, TRIM3, SYCN, SLC18B1, ZC2HC1A, ACACA, MAP4K4, PRR5-ARHGAP8, SFMBT1, MECP2, IWS1, NFYA, DMXL2, ENSA, AKAP7, KHDRBS1, VIM, PFKP, DDX3X, ADAM9, PRSS2, NSMCE3, CAPZB, ARFGEF3, RAI14, TRIM28, SMN1, CBX8, NEK7, CRACD, PITPNM1, ARHGEF35, SRP68, FBLN1, SNX15, YWHAB, LRBA, WFS1, BACC1, ZNF574, LMNB1, GPALPP1, ZNF687, SERPINC1, ACSS2, BCKDK, HNRNPH3, FAAP100, PHF11, JUNB, KTN1, CHAMP1, LSM11, CAMK2G, ARFGAP3, EXOSC9, ARK2N, PDE8A, UBR1, CASC3, TOB1, HDGFL2, CTNNB1, CLASP1, FOXO3, DEK, MTCL2, ADD2, DOCK7, SDAD1, PAK2, XPO1, ARHGEF2, RELCH, MEPCE, KHSRP, STUB1, BACH1, HTATSF1, TUBB4B, NR3C1, SDCBP, FLYWCH2, PLEKHA5, KANSL1, ANK2, FNBP4, PTF1A, TACC2, MB21D2, TOMM22, DENND1A, ARHGEF28, PRP4K, PLS3, PLN, PCDH1, SAFB, SAP130, DCAF6, PKN2, KCNAB1, ZMYM3, ALB, PRAG1, PRKCD, ELF1, SIRT2, SSBP4, RNF20, CTDP1, ALS2, SIPA1, SELPLG, HNRNPA2B1, PNPO, MYO9B, PPAN-P2RY11, GPRC5A, DYNC1H1, C11orf68, SLC43A1, EIF4B, KLC2, MON1A, CENPA, ACTA2, MYEF2, NAV1, NFATC4, ATP13A1, STARD3NL, PAGR1, RAPGEF2, CNOT4, DYNC1LI2, TNXB, GPN1, IMPDH1, MEF2C, ZSCAN18, TOMM34, TCP11L1, MYH11, CCNL2, SLC16A3, ARFGAP2, EHBP1, LAD1, RANBP2, RPL37A, CCZ1, ARID5B, ATN1, CBFA2T3, IRF3, EPC2, PEX14, DOCK8, XRN2, RRAGC, TMBIM1, NMT2, CCS, ZHX2, AMOTL2, SLC12A2, ANKHD1-EIF4EBP3, PLEKHA6, MVP, JUND, HIVEP1, ZC3HAV1, SMIM1, POGZ, LIMD1, PRKCE, TARDBP, SNX27, ZCCHC8, WIPF3, SLK, CHGA, ELAC2, ABL1, MPRIP, TMEM94, TJP3, YEATS2, PCYT1A, BAG3, GULP1, WDR33, TBC1D24, NACA, AJM1, DDX17, TJAP1, TCF20, TRIM24, XBP1, PLXNC1, LAYN, TBC1D25, SMCR8, CEP170B, TAX1BP3, COPB2, GOLM2, SLC2A13, DCAF10, SFPQ, TRIO, RPS6KC1, PDAP1, LILRB5, PARP10, PURA, PWWP2B, ABCC4, BCR, SMARCC2, CFAP410, PEBP1, LPP, PURB, PPIP5K2, DNAJC2, CSNK1D, LTBP1, NCBP3, DKC1, MPZL1, PPP1CA, PPP1R18, DAP, APC, MOV10, MTDH, BCAR3, PALM, KCTD12, PPP1R10, SHANK3, PI4K2A, SLC9A7, LTBP2, RIPOR1, MOB1B, CDC37, RPL34, RAB14, COPG1, FMNL2, EIF2B5, P4HB, C11orf58, PFKL, SPIN1, ITGA5, CREBBP, USP8, ITSN1, PRAM1, SMAD3, ADSL, RAD23B, RBM15B, STAG1, EIF5B, PABIR1, PGLS, SF3B1, ARHGAP17, STX7, ARHGAP32, WIPF1, OSBPL5, TPRN, SNTB2, LATS2, HARS2, EHBP1L1, PEAK1, SH3GL1, ZNF219, TEAD3, RPL19, CLDN23, RERE, KPNA3, SYN1, NFATC2, LAS1L, AKAP13, C1orf198, FUNDC2, ATXN1, DYRK1A, LMOD1, TPPP, AKNA, PNLIP, NUMA1, S100A9, IKZF5, PIEZO1, SART1, RPS17, SRCAP, ADCY6, PPP1R12B, ASAP2, RGL3, PARN, SERBP1, EIF4G3, ARFIP1, RUBCN, IPCEF1, CBY1, SH3D19, TESK1, DYNC1LI1, VAPB, ARHGAP35, DPF2, NAB2, BAIAP3, WDFY4, MYH10, ELK1, SH3BP1, COPRS, ATP8A1, SRSF4, MSN, SUDS3, ERF, ARHGEF17, SPTB, ZBTB21, C9orf78, LASP1, CSRP1, SCG2, ACTN1, HUWE1, NADK, SPECC1, AHSG, SPECC1L, PACSIN3, MYLK, EP300, SH2D4A, BCL2L13, NFIA, TOMM70, AEBP2, TNRC18, NEK9, ATAT1, CNKSR3, RBM14, EEF2, ARHGEF16, TP53BP1, UGDH, ZFAND5, PPP1R1A, PA2G4, POM121, RIN1, PDLIM2, CTPS1, KPNA6, GREM2, MIDEAS, PEAR1, DCP1A, MTFR1, SERINC1, RTKN, GOLGA4
Column: 13045_2022_1384_MOESM25_ESM.xlsx-Table_S3D-Gene
Caption: adjusted p < 0.05 in the tumors, and NATs, respectively (Fig. 3B, Additional file **25**)  Additional file 25: Table S3. Integrated Multi-omics Features in Tumor Tissues Compared with NATs of the PDAC. Table S3A Matrix of 7,055 protein groups and their relative intensities in at least 1/6 of the samples (226 tumors and 220 NATs). Table S3B 19,992 mRNA and their ratio of tumors/NATs (54 tumors and 51 NATs). Table S3C A list of protein identified both in protein and mRNA level. Table S3D A list of phosphosites used for KSEA analyses

Genes (12): MUCL3, SMAD4, TTN, OBSCN, MUC17, CDKN2A, MUC5B, MUC4, PCLO, TP53, MUC12, MUC16
Column: 13045_2022_Article_1384.pdf-3-KRAS

Genes (17): PRKCI, RPS6KA1, FASN, RRAGC, GYS1, PHKG2, RPTOR, FLOT1, RICTOR, BRAF, INPPL1, ACACA, AKT1, IKBKB, PHKA1, CBLB, AKT1S1
Column: 13045_2022_Article_1384.pdf-14-LoDgi1a0b_ePtevsalue_B

Genes (14): PRSS3, PLA2G1B, AQP12B, PRSS2, SLC43A1, SERPINI2, KLK1, CELA2B, PNLIP, PRSS1, ERP27, PAIP2B, PNLIPRP1, CPB1
Column: 13045_2022_1384_MOESM6_ESM.pdf-0-PI3K-Akt_signaling_pathway
Caption: To identify protein network associated with PDAC, we applied Student’s t test and identified 213**6**  Additional file 6: Fig. S6. Proteomic features in tumor tissues compared with NATs of the PDAC in CPTAC cohort, related to Fig. 3. A Venn diagram summary of the number of up-regulated (left) and down-regulated (right) proteins between Fudan cohort and CPTAC cohort. B Differentially expressed proteins in tumors and NATs in CPTAC cohort (right panel). The left panel shows KEGG pathway analysis of identified differentially expressed proteins. Red, up-regulated pathways; blue, down-regulated pathways. C Differential expression of the pancreas-specific proteins in tumors and NATs (list from The Human Protein Atlas). Red, pancreas enriched proteins; green, pancreas enhanced protein; blue, pancreas grouped protein (left panel). The right panel shows KEGG pathway analysis of identified pancreas-specific proteins. D The expression of pancreas signature proteins in tumors and NATs in CPTAC cohort. E Heatmap (left) showing the fold change of 15 potential targets between tumors and NATs in CPTAC cohort. Scatter plot (right) shows the Cox regression coefficient of these proteins. Name in red indicates FDA-approved drugs. **** p < 1.0E-4, *** p < 1.0E-3, ** p < 1.0E-2, * p < 0.05, ns > 0.05

Genes (9): ROCK2, AKT2, MAPK14, ERBB2, PRKACB, PTK2B, INSR, ID1, ROCK1
Column: 13045_2022_1384_MOESM28_ESM.xlsx-Table_S6D-PROTEIN_EXPRESSION
Caption: among the 217 PDAC tumors (Fig. 6A, Additional file 11: Fig. S11A-B, Additional file **28**)  Additional file 28: Table S6. Proteomic Subtypes of PDAC Patients. Table S6A Proteomic subtypes, transcriptomic subtypes and phosphoproteomic subtypes of PDAC patients. Table S6B A list of differentially expressed proteins among three subtypes. Table S6C Pathway alterations in the proteomic subtypes of the PDAC cohort. Table S6D Matrix of protein expression and kinase activity of kinase activated in S-III. Table S6E Matrix of differential pathway enrichment between patients located in H-PDAC and BT-PDAC. Table S6F Matrix of differentially expressed proteins between patients located in H-PDAC and BT-PDAC

Genes (11): CDK12, ERBB2, MCM3, AKT2, CDK9, MCM6, GRB7, MCM5, MCM7, ID1, MCM2
Column: 13045_2022_1384_MOESM28_ESM.xlsx-Table_S6F-ID

Genes (12): COL5A3, ITGA6, ITGB4, ICAM2, ITGA3, ITGB2, ITGA5, COL17A1, COL7A1, COL21A1, ITGB1, COL6A6
Column: 13045_2022_1384_MOESM29_ESM.xlsx-Table_S7B-ID
Caption: relative abundance of different cell types in the tumor microenvironment (Fig. 7A, Additional file **29**)  Additional file 29: Table S7. Characterization of Immune Infiltration in PDAC. Table S7A Matrix of xCell signatures significantly altered in 5 immune subgroups. Table S7B Matrix describing the expression of proteins in 5 immune subgroups. Table S7C Matrix of GSVA scores of pathways significantly altered in 5 immune subgroups, transcriptome level. Table S7D Matrix of amplification/deletion events of genes in 5 immune subgroups. Table S7E Matrix describing the expression of proteins involved in TCA cycle

Genes (711): ZNF124, PVR, MPIG6B, TMEM86A, CLPTM1, CLIC1, MAP10, PLXNA2, TOMM40, BLVRB, TAF1A, EXOC6, DCAF6, ATP6V1G3, CASP5, ZBTB37, ESRRG, BICRAL, MIA, SLC9C2, RASAL2, LAMC1, MYOC, EGR2, EXOC3L2, GPR52, DISP1, CNST, PHGDH, LYPD3, IRF6, SLC30A10, S100A14, TOR1AIP1, FMO3, C1orf53, GUCA1A, PFKFB2, ROMO1, ZNF296, IFNL1, GDF5, PEX5L, CLASRP, DNPH1, PIGC, FGL2, GTPBP2, HIKESHI, SUCO, DDHD2, CARD16, AARS2, SAMD4A, PROX1, PSG8, TTBK1, EIF3K, B3GALT2, KCNMB2, BCKDHA, FH, DEGS1, CEACAM8, LRFN1, TOMM6, DNAJC19, GNMT, RBP4, CEACAM16, DEDD2, FMO1, SWT1, PRR19, PLD3, TGFB2, XPO5, IVNS1ABP, INTS7, CD79A, FIRRM, PAPPA2, FDX1, SERTAD4, TMEM92, GPR161, NCR2, TFB2M, LEUTX, CENPL, QPCTL, RASSF5, SLC20A1, TREML2, WDR26, EID2B, APOM, KIFAP3, TIPRL, FXR1, TBX19, MARK1, PPIAL4C, ANGPTL1, SCYL3, ELK4, SLC19A2, B9D2, ANKRD45, NECTIN2, VAMP4, PSG7, ARHGAP20, CR1L, GPANK1, KCNMB3, C1orf115, PM20D1, SPDL1, MMP24, EID2, C6orf132, KLC4, FAM20B, LETM2, CR2, SRF, IL36G, UQCC1, CXCL6, KIAA1614, RAB4B, NCF2, PSG9, CEP250, JMJD1C, PPP1R13L, PPM1N, EXOSC5, PSG2, DISC1, MFN1, GREM2, ZNF669, CEACAM7, RSAD1, FCGBP, ACTL6A, CACYBP, RALGPS2, ZNF780B, PHF20, COLGALT2, SAMD14, GNB4, EED, PPP2R5A, IL24, RBM12, SPRY4, LPGAT1, LTBP4, COX20, GSK3A, KLHL20, ZNF281, COQ8B, UBR2, SOAT1, PDK2, MCTP1, FGF1, GIPR, CEP350, SHKBP1, KIF14, GARIN4, ZNF648, USP49, ATP9A, MAP1LC3C, LY6G6F, XCL2, SALL4, PRICKLE4, TGIF2, PGC, LGALS13, PIK3CA, FMO4, RNASEL, KCNB1, RAB3GAP2, CNBD2, DRC5, GNPDA1, SELE, CYP2F1, POLH, PPBP, CYP2A13, PSG11, HNRNPU, SCCPDH, PRG4, RUMY4, UCHL5, AMPD3, IL19, FRA10AC1, TRMT1L, ZBTB41, CYP2B6, PPIAL4A, LY6G5C, FFAR4, EPN3, SERTAD1, ANGEL2, DOCK2, RGSL1, NKPD1, CBLC, C4BPA, MRPS14, CNFN, C6orf47, PSG5, FAM163A, RUNX1, POLR1C, TAF8, CYP26A1, TNFSF18, ASTN1, G0S2, DNM3, EXO1, PDC, KIF5B, MIA3, FBXO28, SLC45A3, RAB5IF, ATP1A3, HHAT, TM2D2, BRINP3, RTKN2, SRGAP2B, ANKRD36B, CSNK2B, SPAG4, IGSF22, TREM2, RABGAP1L, KLHDC3, SERTAD3, XYLT2, PHLDB3, ZNF639, AAR2, TSNAX, LY6G6C, CACNA1E, RC3H1, ZNFX1, CD34, KCNH1, SLC41A1, F5, RPL7L1, PRPH2, C1orf74, DENND1B, CCDC185, REG4, SLC2A10, RGS7, RNF2, FOSB, CFAP43, PLPP5, LAMC2, DNAH14, NME7, MEGF8, OPA3, OPN3, MEA1, SPRTN, GEMIN7, DARS2, DDX27, NOTCH2, CEACAM4, PTK7, GRIK5, PDE6C, HSP90AB1, SNRPA, PF4, DLGAP4, TBCC, NFKBIE, CKAP2L, ERICH4, CHML, TP53RK, ARHGAP12, PRRC2C, DHX9, C4BPB, CASP1, PRDX6, TMEM63B, BLOC1S3, LHX9, DLK2, CYP26C1, B3GNT8, LRRC59, LYPD4, RSPH9, LRRC73, CHAD, ADAM30, RGS16, RPS6KC1, SGCA, BAG4, TREM1, EGLN2, SAPCD1, LGALS16, DYRK3, GORAB, PSG6, KCTD3, AKT2, ATP1B1, MSH5, CXCL5, NUCKS1, PF4V1, DPT, PTGS2, AHCTF1, ARFGEF2, ZNF695, CNIH3, CLC, ARPC5, LGI1, PSG4, ASH2L, ATP11B, STAR, FMN2, SPTBN4, SEC16B, IL1B, PLD5, RABAC1, SLC22A7, CYP2A6, TFEB, SMYD2, CXCR4, RCOR3, CDC73, DLL3, ARHGAP26, ACTMAP, APOC4, KIAA0040, SUSD4, TMEM91, DTL, COP1, RAB29, PEX39, GPATCH2, ABL2, HSPA1L, PTCRA, PSG3, SLC26A9, PRX, SERPINC1, CACNA1G, ARHGEF1, EDEM2, AVPR1B, RGS1, EIF2D, LAMB3, ZNF487, NRBF2, TRAPPC6A, GLRX2, GSAP, RUMY1, DMRTC2, LSM2, NVL, APCDD1, NIBAN1, EGLN1, NRP1, ZNF318, PSMC4, ITGA3, ERGIC3, TJAP1, SLC35B2, TRAF3IP3, GUCA1B, EPRS1, NTMT2, PACC1, TRERF1, SRGAP2, VARS1, SELL, BATF3, RTN2, ACBD6, SOX2, SMG7, BPNT1, TREML4, DCUN1D1, TOR1AIP2, IL10, MRGPRX1, MRPS10, DUSP10, TTC14, XCL1, LY6G6D, USP13, NFS1, MRPL27, MYCBPAP, FCMR, DDAH2, PREX1, TLR5, TEX35, RNF14, NSD3, EPB41L1, HTRA4, TMEM145, EME1, RPS19, MRPL14, SLA2, ABCC10, YIPF3, NDUFB5, C1orf116, RGS13, YOD1, CCNP, PPIAL4G, RELB, APOBEC4, CTSE, HHIPL2, PTPRC, CNPY3, HSPA1A, XPR1, TRPC4AP, AXDND1, SFR1, STX6, FBXO46, SELENOV, TEDDM1, LY6G5B, SPATA20, FRS3, STAU1, KLC3, CRIP3, CPNE1, MRPL2, SLC30A1, IFNL3, NAPG, RAB38, SPATA45, C1orf21, QSOX1, APOE, METTL18, DLX3, CXCL17, TPR, CNIH4, BTN2A1, SYT14, NTPCR, RET, NCOA3, COL17A1, PROCR, CXCL2, CRB1, ZMAT3, PICALM, TDRD5, SLC29A1, RGS21, RAB31, ZNF574, BROX, TGFB1, RO60, FCAMR, ADCY10, AIDA, GNPAT, ZNF670, S100A2, MROH9, SLC13A3, ANKRD36, METTL13, IER5, C1orf105, PPP2R5D, CD55, CEACAM1, BCAM, MAPKAPK2, DDX59, NDFIP1, PTPN14, SULF2, DMAC2, LIPE, CCDC146, FAM177B, PLA2G4A, CCDC181, CXCL1, CCND3, VASP, ERCC2, CKM, NENF, MR1, TRAF5, PPP1R9B, ACSF2, RBM39, PIGR, LSM1, DLX4, USH2A, ABHD16A, CCDC97, SLIT3, PLEKHA2, B4GALT5, RGS2, SCAND1, FLVCR1, CXCL3, SYCN, SFT2D2, APOC2, SLC24A2, KMO, COL1A1, TNN, VWA7, TNFSF4, CUL9, MED20, CR1, MARK4, VAPA, IGSF23, FMO2, MAP4K1, VASH2, HIPK4, STN1, MRPL47, PTPN5, MYL9, RGL1, RD3, ZNF546, CIC, CYP2A7, NBPF9, PCNX2, ITPKC, RRP36, FBL, HMCN1, APOC1, EIF4EBP1, MRPS18A, GLUL, TNR, LGALS14, DYRK1B, CAPN11, RHEX, TTC9B, VEGFA, EML2, PAK4, GPR4, HMGCS2, TATDN3, NPHS2, PAFAH1B3, LYPLAL1, CEACAM21, FOXI1, ZNF526, HSPA1B, RGS8, PEX6, BLZF1, FASLG, ODR4, TXNDC2, CUL7, PPP1R37, CCDC39, TSEN15, POLR1G, MAP3K10, PRRX1, EPC1, EDIL3, SACK1C, BCL3, BYSL, ITGB1, IL37, MAD2L1BP, IL20, IL36A, SPATA17, NEK7, NCCRP1, POU2F2, WDR64, IFNL2, KCNK2, C19orf47, PARD3, HSD11B1, CENPF, TMEM151B, CD46, IKBKE, CAMK1G, CSE1L, RGS18, NEK2, NMNAT2, ATF3, ERF, PTGIS, SELP, MPZL1, NPL, NSL1, CXCL8, SNRPD2, EYA2, TOR3A, MPC2, EDEM3, SHCBP1L, ASPM, S100A16, SIPA1L2, PSG1, TTI1, MRGPRX2, HLX, UTP25, ERCC1, ADO, EXOC8, BRINP2, ZNF780A, NUMBL, C20orf173, NFATC2, CEACAM19, RRP15, LHX4, ZNF180, SLK, EIF6, IL1A, IARS2, TREML1
Column: 13045_2022_1384_MOESM29_ESM.xlsx-Table_S7D-ID

Paper: PMC9701038 (part 5 of 6)
